Paper: PMC10210458
Gene lists read by software from the paper's tables and supplementary files (Rummagene). Names were converted to human gene symbols, whatever the organism studied; row order is not kept.

Column: 12915_2023_1622_MOESM3_ESM.xlsx-Sheet1-Unnamed_2
Caption: top hits for potential interactors based on the Sum PEP score ranking (Additional file **3**)  Additional file 3: Table S2. Potential interaction proteins of CCP6 identified by CoIP-MS
Genes (151): TUBA1B HAL MRE11 IPO7 TUBGCP5 SLC25A5 GLG1 IRAK1 ATAD3B TNRC6B TONSL PATL1 ZBTB10 DDX50 EIF3B ABCF1 ACTN4 PFKM TUBB8 EIF3CL SRSF6 LIG3 HLTF TCP1 RRBP1 KTN1 SNX9 EIF2S3 DCP1A PRPF6 AGAP3 MAGED2 ELP1 BBS7 ATXN2 RPL12 WDR6 GPRASP2 AGO2 IGF2BP3 FNBP4 TARS1 AGBL4 BLM PUM1 YWHAQ EIF3A AP2B1 FAM120A FHOD1 FOXC1 RMI1 HSPA2 DNA2 ABCD3 HAUS5 CCP110 GARS1 TRMT1L SSRP1 CLINT1 CCT3 RPL18 PRKDC CTNNB1 MAP4K4 SPRR1B MTO1 RPA2 WDR33 KAT7 PNN PSMA7 GAPDHS DDX20 PIK3C2A TUBB4A LRRC47 MTDH EWSR1 HTATSF1 IMPDH1 PCM1 HMMR SLC3A2 NEURL4 CCT4 ALDH18A1 TUBGCP4 SMARCAL1 PFKL HSP90B1 HIC2 XRCC1 BEND3 AHNAK KRIT1 AP2A2 R3HDM1 TFCP2 PIK3R2 CCT6A RPS2 LIMA1 MTREX HNRNPD APOD TNRC6A SEPTIN9 GTPBP4 RIOK2 CTNND1 BACH1 MARS1 HIP1R DOCK11 CORO1C SND1 HERC5 IPO4 UNC45A PAN3 CLTC BUB3 GEMIN4 MARCKS TOP3A APC2 TRIM21 LARP1 PCBP1 DNAJC10 DBN1 MORC4 XRCC6 CUX1 CLASP2 TUBG1 GNAI3 ACLY SLC25A12 ZNG1B SRPK1 GTF2I SEC23B XPO1 UBAP2 HNRNPUL2 IQCB1 LDHA TUBA1C
